Paper: PMC3663554
Gene lists read by software from the paper's tables and supplementary files (Rummagene). Names were converted to human gene symbols, whatever the organism studied; row order is not kept.

Column: supp_M112.441840_jbc.M112.441840-3.pdf-0-Unnamed_1
Caption: Supplemental Data
Genes (15): CTNNB1, PKP4, CDH6, CDH18, ATP1A3, HSPA8, APH1A, CTNND2, PSEN1, CDH2, CDH8, CDH11, NCSTN, APH1B, CTNNA2

Column: supp_M112.441840_jbc.M112.441840-3.pdf-1-Unnamed_1
Caption: Supplemental Data
Genes (11): VCP, ATP1B2, TFG, ATP1B1, L1CAM, ATP1A1, GOLGA5, CLTA, CLTC, ATP1A2, CLTB

Column: supp_M112.441840_jbc.M112.441840-3.pdf-3-Unnamed_1
Caption: Supplemental Data
Genes (31): SV2A, UQCRC1, STX1B, ATP5F1B, SIRPA, ATP2B1, CD47, ATP5F1A, ATP6V0A1, SLC12A5, SYT12, SLC1A2, SYT1, CLU, SYT2, SLC1A3, MAG, ATP5PB, PLP1, SNAP25, FCGR1A, ATP6V0D1, ACTB, SLC3A2, MBP, SLC25A4, COX5A, GNAO1, VAMP2, NPTN, DPP6

Column: supp_M112.441840_jbc.M112.441840-2.pdf-0-Unnamed_1
Caption: Supplemental Data
Genes (8): PSEN1, CTNNA3, CTNNA1, NCSTN, CTNNA2, APH1A, CTNNB1, APH1B

Column: supp_M112.441840_jbc.M112.441840-2.pdf-1-Unnamed_1
Caption: Supplemental Data
Genes (9): CDH8, PKP4, CTNND2, HSPA9, CDH2, HSPA5, HSPA8, CDH10, CDH11

Column: supp_M112.441840_jbc.M112.441840-2.pdf-2-Unnamed_1
Caption: Supplemental Data
Genes (9): ATP1A2, TUBB2A, ATP1B1, ATP1A3, ACTG1, MAP1A, TUBA1C, ATP1A1, ACTN2

Column: supp_M112.441840_jbc.M112.441840-2.pdf-3-Unnamed_1
Caption: Supplemental Data
Genes (9): L1CAM, GOLGA5, CLTB, ATP1B2, VCP, CLTA, TFG, CLTC, NCAM1

Column: supp_M112.441840_jbc.M112.441840-2.pdf-4-Unnamed_1
Caption: Supplemental Data
Genes (21): ATP5F1B, PLP1, STXBP1, NRCAM, SNAP25, NFASC, NAPG, SYT1, MBP, ATP5F1A, STX1B, SV2A, STX1A, CNTN1, IGSF8, NIPSNAP1, VAMP2, MAG, SV2B, SYT2, NPTX1

Column: supp_M112.441840_jbc.M112.441840-2.pdf-5-Unnamed_1
Caption: Supplemental Data
Genes (14): ATP5F1E, ATP6V1A, KCNAB2, CANX, ATP5PF, ATP5ME, ATP5MF, ATP6V1B2, ATP6V1D, ATP6V0A1, ATP5PD, ATP5PO, ATP6V1G2, ATP6V1E1

Column: supp_M112.441840_jbc.M112.441840-2.pdf-9-Unnamed_1
Caption: Supplemental Data
Genes (26): FUS, SNRPD2, PDCD6, YWHAG, CYC1, RPL5, MRPS26, APCS, CLU, MRPL58, C1QA, MRPL41, DLST, FCGR1A, KCNAB3, UQCRC2, BCKDHA, DBT, NDUFS8, MRPL9, SIRPA, SLC1A2, PRNP, ATP5PB, SEC23A, UQCRC1

Column: supp_M112.441840_jbc.M112.441840-2.pdf-10-COX6C
Caption: Supplemental Data
Genes (33): C1R, SLC1A3, MASP1, MRPL46, GFOD1, HNRNPUL1, MRPL50, RALGAPA1, SLC25A3, HCLS1, LGI1, GPD2, DOCK4, ATP2B1, MRPS9, EIF3F, MRPL28, FCGR2B, MT-CO2, GALC, DLAT, DCTN2, CAMK2A, CSNK2A1, ATP2B3, H1-4, NAPA, FN1, ICAM5, APP, DHX9, MRPS30, LRPAP1
